Gene lists read by software from the paper's tables and supplementary files (Rummagene). Names were converted to human gene symbols, whatever the organism studied; row order is not kept.

Genes (2378): AAK1 AAMP AARS1 AARSD1 AATF ABCC4 ABCE1 ABCF1 ABCF2 ABCF3 ABCG2 ABHD14B ABI1 ABLIM1 ABT1 ACACA ACADS ACADVL ACAN ACAT1 ACAT2 ACIN1 ACLY ACO1 ACO2 ACOT13 ACOT2 ACOT7 ACP1 ACSL3 ACTB ACTBL2 ACTG1 ACTL6A ACTN1 ACTN4 ACTR10 ACTR1A ACTR2 ACTR3 ADAMTS1 ADAMTS2 ADAMTS4 ADAMTS5 ADAMTSL4 ADD1 ADD2 ADH5 ADM ADSL ADSS2 AEBP1 AEN AFAP1 AFAP1L1 AFAP1L2 AFDN AFF4 AGAP3 AGO2 AHCY AHNAK AHNAK2 AHSA1 AIF1L AIFM1 AIMP1 AIMP2 AIP AK1 AK2 AKAP12 AKAP9 AKR1A1 AKR1B1 AKR1B10 AKR1C1 AKR7A2 AKT2 AKTIP ALCAM ALDH16A1 ALDH18A1 ALDH1A3 ALDH1B1 ALDH1L2 ALDOA ALDOC ALKBH5 ALYREF AMPD2 AMY1A ANGPT1 ANGPTL2 ANK2 ANK3 ANKFY1 ANKHD1 ANKRD17 ANKS1A ANLN ANP32B ANP32E ANPEP ANXA1 ANXA11 ANXA2 ANXA5 ANXA6 ANXA7 ANXA8 AP1B1 AP1G1 AP1M1 AP1S1 AP1S2 AP2A1 AP2A2 AP2B1 AP2M1 AP2S1 AP3M1 AP3S2 APC APEH APEX1 API5 APOBEC3C APOL2 APPL1 AQP1 ARAP1 ARCN1 ARF4 ARF6 ARFGAP2 ARFGAP3 ARFGEF1 ARFGEF2 ARGLU1 ARHGAP21 ARHGAP22 ARHGAP24 ARHGAP29 ARHGAP31 ARHGAP35 ARHGDIA ARHGEF1 ARHGEF11 ARHGEF2 ARHGEF40 ARHGEF6 ARHGEF7 ARL1 ARL15 ARL2 ARL8A ARL8B ARMC1 ARMC9 ARPC1B ARPC2 ARPC3 ARPC4 ARPC5 ARPC5L ARPP19 ASAP2 ASB9 ASCC1 ASCC3 ASF1A ASF1B ASNS ASPSCR1 ATAD3A ATG101 ATG4B ATG7 ATIC ATP1A1 ATP1B1 ATP2A2 ATP2B1 ATP5F1A ATP5F1B ATP5F1C ATP5MK ATP6V0A1 ATP6V0D1 ATP6V1A ATP6V1B2 ATP6V1C1 ATP6V1D ATP6V1E1 ATP6V1H ATR ATXN10 ATXN2 AUP1 AURKA AURKAIP1 BAG1 BAG2 BAG6 BAIAP2 BASP1 BAX BAZ1B BAZ2A BCAP31 BCAR1 BCAS2 BCL7C BCLAF1 BIRC6 BLVRA BMP1 BMP2K BOLA1 BOP1 BPNT1 BRCC3 BRIX1 BRK1 BROX BSG BST2 BTF3L4 BUB3 BUD23 BUD31 BYSL BZW1 BZW2 C19orf53 C1QBP C1QTNF1 C3 C6 C8B C8orf33 CAB39 CACYBP CAD CALD1 CALM1 CALR CALU CAMK2D CAMK2G CAMSAP2 CAND1 CAND2 CAP1 CAPN2 CAPN6 CAPZA1 CAPZA2 CAPZB CARM1 CARS1 CAV1 CBFB CBL CBR1 CBR3 CBX1 CBX3 CBX5 CBX8 CC2D1B CCDC102A CCDC124 CCDC136 CCDC137 CCDC22 CCDC59 CCDC80 CCDC86 CCDC9 CCL20 CCN1 CCN2 CCNB1 CCNK CCNL1 CCT2 CCT4 CCT5 CCT6A CCT7 CCT8 CD109 CD2AP CD44 CD59 CDA CDC27 CDC37 CDC42BPA CDC42BPB CDC5L CDC73 CDH11 CDH2 CDH3 CDIPT CDK4 CDK7 CDKN2A CDKN2AIP CDON CDV3 CELF1 CELF2 CEP131 CEP170 CEP350 CFDP1 CFL1 CFL2 CGGBP1 CGNL1 CHCHD3 CHD1 CHD3 CHD5 CHERP CHM CHMP1A CHMP2A CHMP2B CHMP3 CHMP4B CHMP5 CHMP6 CHORDC1 CHTOP CIAO1 CIAO2B CIAPIN1 CIP2A CIRBP CKAP4 CKAP5 CLASP1 CLASP2 CLIC1 CLIC2 CLIC4 CLIC5 CLINT1 CLIP1 CLNS1A CLTA CLTB CLTC CLUH CMAS CMPK1 CMSS1 CNBP CNN1 CNN2 CNN3 CNNM4 CNOT1 CNOT11 CNOT12 CNOT2 CNOT7 CNOT8 CNOT9 CNP CNPY2 COBLL1 COG1 COL11A1 COL12A1 COL14A1 COL16A1 COL18A1 COL19A1 COL1A1 COL1A2 COL2A1 COL3A1 COL4A1 COL4A2 COL5A1 COL5A2 COL6A1 COL6A2 COL6A3 COL8A1 COLEC12 COLGALT1 COMMD4 COMMD7 COMMD9 COMT COPA COPB1 COPB2 COPE COPG1 COPS2 COPS3 COPS4 COPS5 COPS6 COPS7A COPS8 CORO1B CORO1C CORO2A COX4I1 COX6C COXFA4 CPNE1 CPSF2 CPSF3 CPSF6 CPSF7 CPXM2 CPZ CRCP CRIP2 CRISPLD2 CRK CRKL CRLF1 CRNKL1 CRTAP CRYAB CRYBG1 CS CSDE1 CSE1L CSK CSNK1A1 CSNK1D CSNK1E CSNK2A1 CSNK2B CSPG4 CSRP1 CSRP2 CST1 CST2 CSTB CSTF2 CTH CTHRC1 CTNNA1 CTNNB1 CTNNBL1 CTNND1 CTPS1 CTPS2 CTSK CTTN CTTNBP2NL CTU2 CUL1 CUL4B CXCL10 CXCL12 CYB5R3 CYC1 CYFIP1 CYGB CYRIB CYTH3 DAB2 DAB2IP DAPK3 DARS1 DBN1 DBNL DBR1 DCAF7 DCLK1 DCPS DCTN1 DCTN2 DCTN3 DCTN4 DCUN1D1 DCUN1D5 DDAH1 DDX1 DDX17 DDX18 DDX19A DDX21 DDX23 DDX27 DDX31 DDX39B DDX3X DDX41 DDX42 DDX47 DDX49 DDX5 DDX50 DDX55 DDX56 DDX6 DECR1 DENND10 DENND1A DENND2A DENND2B DERA DES DHX15 DHX16 DHX30 DHX36 DHX37 DHX38 DHX40 DHX9 DIAPH1 DIMT1 DIP2B DIS3 DKC1 DKK1 DLAT DLD DLG1 DLG3 DLST DMD DNAAF5 DNAJA3 DNAJB1 DNAJB11 DNAJB4 DNAJB6 DNAJC13 DNAJC24 DNAJC3 DNAJC7 DNAJC8 DNAJC9 DNM1L DNM2 DNMT1 DNPEP DOCK5 DOCK7 DPM1 DPY30 DPYSL2 DPYSL3 DRG1 DST DSTN DTX3L DTYMK DUSP3 DYNC1H1 DYNC1I2 DYNC1LI1 DYNC1LI2 DYNLL1 DYNLL2 DYNLT1 DYNLT3 DYRK1A EBNA1BP2 ECHS1 ECM1 ECPAS EDC4 EDF1 EEA1 EED EEF1A1 EEF1B2 EEF1D EEF1E1 EEF2 EEFSEC EFEMP2 EFHD2 EFR3A EFTUD2 EHBP1 EHBP1L1 EHD2 EHD4 EIF1 EIF1AX EIF2A EIF2B1 EIF2B5 EIF2D EIF2S1 EIF2S2 EIF2S3 EIF3B EIF3F EIF3G EIF3H EIF3I EIF3J EIF3K EIF3M EIF4A1 EIF4B EIF4E EIF4ENIF1 EIF4G3 EIF4H EIF5 EIF5A EIF5B ELAVL1 ELN ELOB ELOC ELP1 ELP3 EMD EMG1 EMILIN1 EMILIN2 EMP3 ENAH ENO1 ENO3 ENPEP ENPP2 ENY2 EPB41 EPB41L1 EPB41L2 EPB41L3 EPB41L5 EPHA3 EPM2AIP1 EPN1 EPRS1 EPS15 EPS15L1 EPS8 ERBIN ERC1 ERGIC1 ERH ERI1 ERLIN1 ERLIN2 ERP44 ESD ESPL1 ESYT1 ESYT2 ETF1 ETFB EVL EWSR1 EXOC3 EXOC4 EXOC6B EZR FADD FAF1 FAF2 FAM111A FAM193A FAM32A FAM91A1 FARP1 FARSA FARSB FASN FAU FBL FBLIM1 FBLL1 FBLN1 FBLN2 FBLN7 FBN1 FBN2 FBXL6 FBXL8 FBXW10 FCF1 FDFT1 FDPS FEN1 FERMT2 FERMT3 FGB FGF2 FGG FHL1 FHL2 FHL3 FHOD1 FIBP FKBP10 FKBP15 FKBP1A FKBP2 FKBP3 FKBP4 FKBP5 FKBP9 FLII FLNA FLNB FLNC FLOT1 FLOT2 FLT1 FMNL2 FMNL3 FN1 FNTA FNTB FRG1 FRMD4A FSCN1 FTSJ3 FUBP1 FUBP3 FUS FXR2 FYTTD1 G3BP1 G3BP2 G6PD GABPA GAK GALE GALK1 GAPVD1 GAR1 GARS1 GART GAS2 GAS7 GATAD2A GATAD2B GBF1 GBP2 GBP6 GCC2 GCLM GCN1 GDF15 GDI1 GDI2 GEMIN2 GEMIN4 GEMIN5 GET4 GFPT1 GFUS GGA2 GID8 GIGYF2 GIT1 GIT2 GLIPR2 GLO1 GLOD4 GLRX GLRX3 GLS GLUD1 GLYR1 GMPPA GMPS GNA11 GNA13 GNAI2 GNAI3 GNAO1 GNAQ GNAS GNB1 GNB4 GNL1 GNL2 GNL3 GNL3L GNPDA1 GNPDA2 GNPNAT1 GOLGA4 GOLGA7 GOLGB1 GOLPH3 GORASP2 GOT1 GPD1L GPD2 GPHN GPI GPS1 GPX4 GRB10 GRB14 GRB2 GRHPR GRN GRWD1 GSK3B GSN GSPT1 GSR GSS GSTK1 GSTM3 GSTO1 GSTP1 GTF2B GTF2H4 GTF2I GTF2IRD1 GTPBP4 GTSE1 GULP1 H1-0 H1-1 H1-10 H1-2 H1-4 H1-5 H1-6 H2AC1 H2AC21 H2AX H2AZ2 H2BC11 H2BC12 H3-3A H3C2 HADHA HADHB HARS1 HAUS1 HAUS5 HBA1 HDAC1 HDAC7 HDGF HEATR1 HEATR3 HECTD1 HELLS HELZ2 HERC2 HGF HGH1 HGS HIP1 HIP1R HIVEP2 HK1 HK2 HLA-A HLA-DRB1 HMBS HMCN1 HMGA1 HMGA2 HMGB1 HMGB2 HMGB3 HMGN2 HNRNPA0 HNRNPA1 HNRNPA2B1 HNRNPA3 HNRNPAB HNRNPC HNRNPD HNRNPDL HNRNPF HNRNPH1 HNRNPH2 HNRNPH3 HNRNPK HNRNPL HNRNPLL HNRNPM HNRNPR HNRNPU HNRNPUL2 HOOK3 HP1BP3 HPCAL1 HPRT1 HSD17B11 HSD17B4 HSPA14 HSPA1A HSPA1L HSPA2 HSPA4 HSPA4L HSPA5 HSPA8 HSPA9 HSPB1 HSPBP1 HSPG2 HSPH1 HTRA1 HTRA3 HUWE1 HYOU1 HYPK IARS1 IDH1 IDH2 IDH3B IDI1 IFIT1 IFITM3 IFRD1 IGF2 IGF2BP1 IGF2BP3 IGF2R IGFBP2 IGFBP3 IGFBP4 IGFBP5 IGFBP6 IGFBP7 IGSF8 IK IKBIP IKBKB IKBKG ILF2 ILF3 ILK IMMT IMP4 IMPDH1 IMPDH2 INA INPP5F INPPL1 INTS10 IPO4 IPO5 IPO7 IPO8 IPO9 IQGAP1 IQGAP2 IQGAP3 IRF2BP2 IRF2BPL IRS1 IRS2 ISG20 ISG20L2 IST1 ITCH ITGA2 ITGA3 ITGA4 ITGA5 ITGA6 ITGAV ITGB1 ITGB3 ITGB4 ITGB5 ITIH5 ITPR3 ITPRID2 ITSN1 ITSN2 IVNS1ABP JAK1 KANK1 KANK2 KARS1 KAT2B KATNB1 KCNAB2 KDELR2 KHDRBS1 KIAA1217 KIDINS220 KIF13B KIF14 KIF15 KIF16B KIF1C KIF22 KIF23 KIF27 KIF2A KIF2B KIF2C KIF3B KIF5C KIFC1 KIN KIRREL1 KLC1 KLC2 KLHDC4 KNDC1 KNSTRN KNTC1 KPNA1 KPNA2 KPNA3 KPNA4 KPNB1 KRAS KRR1 KRT1 KRT10 KRT18 KRT19 KRT2 KRT31 KRT5 KRT71 KRT81 KTN1 LAMA2 LAMA5 LAMB1 LAMB2 LAMC1 LAMP1 LAMTOR1 LAP3 LARP4 LARP4B LARP7 LARS1 LASP1 LBP LBR LCP1 LDHA LDHB LENG1 LGALS1 LGALS3 LGALS8 LGALS9 LIG1 LIMA1 LIMD1 LIMD2 LIMS1 LIMS2 LIN7C LLPH LMAN2 LMCD1 LMNA LMNB1 LMNB2 LMO7 LONP1 LONP2 LOX LOXL1 LOXL2 LOXL4 LPP LPXN LRBA LRCH1 LRPPRC LRRC1 LRRC15 LRRC47 LRRC57 LRRC59 LRRC8C LRRFIP1 LRRFIP2 LRWD1 LSG1 LSM12 LSM14A LSM14B LSM3 LSM4 LSM7 LSM8 LTBP1 LTBP2 LTN1 LUC7L LUC7L2 LUC7L3 LUZP1 LYAR LYN LZTFL1 MACF1 MACROH2A1 MACROH2A2 MAGEA4 MAGED2 MAGOH MAGOHB MAK16 MAMDC2 MAN2C1 MANF MAP1B MAP1S MAP2K2 MAP2K3 MAP2K4 MAP4 MAP4K4 MAP6 MAP7D1 MAPK1 MAPRE1 MAPRE2 MARCKS MARCKSL1 MARK2 MARS1 MAT2A MAT2B MATN2 MATR3 MBNL1 MBP MCAM MCM2 MCM3 MCM6 MCTS1 MDH1 MDH2 MDK MDN1 MECP2 MED22 MED23 MEGF6 MELK METAP1 METAP2 METTL1 METTL13 METTL16 MFGE8 MGP MICAL3 MICALL2 MICU2 MIF MKI67 MLST8 MME MMGT1 MMP1 MMP2 MMS19 MOB1B MOB4 MOCS3 MOGS MON2 MORF4L1 MORF4L2 MOV10 MPDZ MPG MPHOSPH10 MPP1 MPRIP MPZ MRGBP MRI1 MRM3 MRPL11 MRPL13 MRPL14 MRPL15 MRPL20 MRPL22 MRPL33 MRPL34 MRPL39 MRPL46 MRPL49 MRPS11 MRPS12 MRPS15 MRPS16 MRPS21 MRPS23 MRPS28 MRPS34 MRPS6 MRTO4 MSH6 MSI2 MSN MSTO1 MT-CO2 MTA1 MTAP MTCH2 MTCL1 MTHFD1 MTMR6 MTPN MTREX MTX1 MTX2 MUC5AC MVB12A MVP MXRA5 MYADM MYBBP1A MYD88 MYEF2 MYG1 MYH1 MYH10 MYH11 MYH14 MYH2 MYH6 MYH9 MYL12A MYL12B MYL4 MYL6 MYL6B MYL9 MYLK MYO1B MYO1C MYO1D MYO1E MYO5A MYO6 MYO9A MYO9B MYOF NAA10 NAA15 NAA16 NAA40 NACA NAGK NANS NAP1L1 NAP1L4 NAPA NAPG NARS1 NAT10 NCAPD2 NCAPG NCAPH NCBP1 NCBP2 NCK1 NCK2 NCKAP1 NCKIPSD NCOA5 NDRG1 NDUFA12 NDUFA2 NDUFA5 NDUFA9 NDUFB7 NDUFS3 NDUFV2 NECAP2 NEFM NEK7 NELFB NELFCD NES NF1 NFIC NFKB2 NGDN NHLRC2 NHP2 NHSL1 NIBAN1 NIBAN2 NID1 NID2 NIFK NIN NIP7 NIT2 NLE1 NLN NME1 NMRAL1 NMT1 NOB1 NOC2L NOC4L NOL10 NOL12 NOL7 NOLC1 NONO NOP10 NOP14 NOP16 NOP2 NOP53 NOP56 NOP58 NOP9 NOSIP NPEPPS NPLOC4 NPM1 NQO1 NR2F2 NRAS NSA2 NSDHL NSF NSFL1C NSMCE3 NSUN2 NSUN5 NT5C2 NT5C3B NT5E NTAN1 NTMT1 NTN1 NTN4 NTPCR NUBP2 NUCLEOLIN NUDC NUDT16L1 NUDT2 NUDT21 NUDT3 NUDT5 NUFIP2 NUMA1 NUP133 NUP155 NUP160 NUP205 NUP210 NUP35 NUP43 NUP50 NUP54 NUP85 NUP93 NXF1 NXF2 NXT1 OARD1 OAT OGA OGDH OGT OLA1 OLFML3 ORC2 OSBPL1A OSBPL9 OSGEP OSTC OSTF1 OTUB1 OTUD6B OTUD7B OXR1 OXSR1 P3H1 P3H4 P4HA1 P4HA2 P4HB PA2G4 PABPC4 PABPN1 PACS1 PACSIN2 PAFAH1B1 PAFAH1B2 PAICS PAIP1 PAK1 PAK1IP1 PAK2 PAK4 PALLD PALM PAMR1 PANK4 PARD3 PARG PARK7 PARP1 PARP2 PARP3 PARP9 PARVA PARVB PAWR PCBD1 PCBP2 PCID2 PCK2 PCLAF PCM1 PCMT1 PCNA PCNP PCNT PCOLCE PCYT1A PDAP1 PDCD10 PDCD11 PDCD5 PDCD6IP PDCL3 PDE12 PDE1C PDE6D PDGFRB PDHB PDIA3 PDIA6 PDLIM1 PDLIM2 PDLIM4 PDLIM5 PDLIM7 PDRG1 PDS5A PDS5B PDXDC1 PDXK PEA15 PEAK1 PEBP1 PELP1 PENK PES1 PEX11B PEX14 PFDN2 PFKL PFKM PFKP PGAM1 PGAM5 PGD PGK1 PGLS PGM2 PHB1 PHGDH PHLDA3 PHLDB1 PHLDB2 PHPT1 PI4KA PICALM PIK3C2A PIK3CA PIK3CB PIK3R2 PIK3R4 PIN1 PIP4K2C PITPNA PITPNB PKM PKN1 PKN2 PKP2 PKP4 PLA2G4A PLAC9 PLAT PLCD3 PLCG1 PLEC PLEKHA2 PLEKHH2 PLEKHO2 PLGRKT PLIN2 PLIN3 PLK1 PLOD1 PLOD2 PLOD3 PLP2 PLPP1 PLPP2 PLPP3 PLRG1 PLS3 PMFBP1 PML PMVK PNKP PNN PNO1 PODNL1 POLD1 POLD2 POLDIP2 POLDIP3 POLR1C POLR1D POLR2A POLR2B POLR2C POLR2D POLR2G POLR2H POP1 POR POSTN PPA1 PPAN PPFIA1 PPFIBP1 PPIA PPIB PPID PPIH PPM1F PPME1 PPP1CA PPP1CB PPP1CC PPP1R12A PPP1R12C PPP1R18 PPP1R7 PPP1R9B PPP2CA PPP2CB PPP2R1A PPP2R1B PPP2R2A PPP2R5A PPP2R5C PPP2R5D PPP3CA PPP4C PPP5C PPP6C PRC1 PRDX1 PRDX3 PRDX4 PRDX5 PRDX6 PRELP PREP PREX1 PRIM1 PRKAA1 PRKACB PRKAG1 PRKAR1A PRKAR2A PRKAR2B PRKCB PRKCD PRKCI PRKD3 PRMT1 PRMT3 PRMT5 PRNP PRPF19 PRPF3 PRPF31 PRPF4 PRPF40A PRPS2 PRRC2A PRRX1 PRSS12 PRSS23 PSAT1 PSIP1 PSMA2 PSMA4 PSMA5 PSMA6 PSMB1 PSMB2 PSMB3 PSMB4 PSMB5 PSMB7 PSMB9 PSMC1 PSMC3 PSMC4 PSMC5 PSMC6 PSMD1 PSMD10 PSMD11 PSMD12 PSMD13 PSMD14 PSMD2 PSMD3 PSMD4 PSMD5 PSMD6 PSMD7 PSMD8 PSMD9 PSME2 PSME3 PSMG1 PSMG2 PSPC1 PSPH PTBP1 PTBP3 PTGES3 PTGFRN PTK2 PTK7 PTP4A1 PTP4A2 PTPA PTPN1 PTPN11 PTPN12 PTPN2 PTPN23 PTPN9 PTPRA PTPRK PTPRS PUF60 PUM1 PUM3 PURA PURB PUS1 PUS7 PXDN PXK PXN PYCR3 PYGB PYM1 PZP QARS1 QDPR QKI QPCTL RAB10 RAB11A RAB12 RAB18 RAB1A RAB31 RAB32 RAB34 RAB35 RAB3GAP1 RAB5A RAB5B RAB5C RAB7A RABEP1 RABEP2 RAC1 RACGAP1 RAD21 RAE1 RAI14 RALA RALY RANBP1 RANBP2 RANGAP1 RAP1A RAP1B RAP1GDS1 RAP2B RAPGEF1 RARS1 RASA1 RASA3 RASAL2 RAVER1 RBBP4 RBBP7 RBFOX1 RBM10 RBM14 RBM15 RBM17 RBM19 RBM25 RBM28 RBM3 RBM34 RBM39 RBM4 RBM42 RBM8A RBMX RBP1 RCC1 RCC2 RDX REEP6 REXO4 RFC1 RFLNB RGCC RHEB RHOA RHOC RHOG RIN1 RIOK2 RIOX1 RIPK3 RIPOR1 RNASEH2A RNASEH2B RNF213 RNH1 RNMT ROCK1 ROCK2 RPA1 RPA2 RPAP3 RPF1 RPF2 RPIA RPL10 RPL10A RPL12 RPL13A RPL14 RPL15 RPL17 RPL18 RPL19 RPL21 RPL22 RPL22L1 RPL23 RPL23A RPL24 RPL26 RPL27 RPL27A RPL28 RPL29 RPL31 RPL32 RPL35 RPL36 RPL37A RPL38 RPL39 RPL4 RPL5 RPL6 RPL7 RPL7A RPL7L1 RPL8 RPL9 RPLP0 RPLP2 RPN1 RPRD1B RPS10 RPS11 RPS14 RPS15 RPS15A RPS16 RPS17 RPS19BP1 RPS23 RPS24 RPS25 RPS26 RPS27 RPS4X RPS6 RPS6KA3 RPS6KA4 RPS7 RPS8 RRAD RRAGA RRBP1 RRM1 RRM2 RRP1 RRP12 RRP7A RRP8 RRP9 RRS1 RSL1D1 RSU1 RTCA RTCB RTN4 RTRAF RUVBL1 RUVBL2 S100A10 S100A11 S100A13 S100A16 S100A9 SACS SAP18 SAP30BP SAR1A SARM1 SARNP SARS1 SART1 SBDS SCAF11 SCCPDH SCFD1 SCRIB SCUBE3 SCYL1 SDAD1 SDF2L1 SEC11A SEC22B SEC23A SEC23B SEC23IP SEC24A SEC24C SEC31A SEC61A1 SEC61B SEH1L SEMA3A SEMA3B SEMA3C SEMA3D SEMA3E SEMA3F SEMA3G SEPTIN11 SEPTIN2 SEPTIN5 SEPTIN6 SEPTIN7 SEPTIN8 SEPTIN9 SERBP1 SERPINB6 SERPINE1 SERPINE2 SERPINF1 SERPINH1 SET SF1 SF3A2 SF3A3 SF3B1 SF3B5 SF3B6 SFN SFPQ SFXN3 SGCD SH2B1 SH3BGRL SH3BP1 SH3GL1 SH3GLB1 SH3KBP1 SH3PXD2A SH3PXD2B SHCBP1 SHROOM2 SIPA1 SIPA1L2 SIRT2 SKIC2 SKIC3 SKIC8 SLAIN2 SLC25A1 SLC25A11 SLC25A24 SLC25A5 SLC25A6 SLC2A1 SLC3A2 SLIT2 SLIT3 SLTM SLX9 SMAD2 SMAD3 SMAP2 SMARCA4 SMARCB1 SMARCC1 SMARCD2 SMC2 SMC3 SMC4 SMCHD1 SMG1 SMG8 SMIM20 SMNDC1 SMPDL3B SMR3B SMS SMTN SMU1 SNAP23 SNAP47 SNAPIN SND1 SNED1 SNF8 SNIP1 SNRNP40 SNRNP70 SNRPA SNRPB SNRPC SNRPD3 SNRPE SNRPN SNTB1 SNTB2 SNU13 SNW1 SNX1 SNX12 SNX17 SNX18 SNX27 SNX3 SNX5 SNX9 SOD1 SON SORBS1 SORBS2 SORBS3 SORD SPAG7 SPAG9 SPAST SPC24 SPCS2 SPECC1 SPECC1L SPIN1 SPR SPRY4 SPTAN1 SPTBN1 SPTBN2 SQSTM1 SRC SRGAP2 SRI SRM SRP14 SRP54 SRP68 SRP72 SRPK1 SRPK2 SRRT SRSF1 SRSF10 SRSF3 SRSF9 SSB SSBP1 SSC5D SSRP1 ST13 STAG1 STAG2 STAM2 STAT1 STAT3 STAT6 STIP1 STK24 STK3 STK38 STMN1 STOM STOML2 STON1 STON2 STRAP STRIP1 STRN STRN3 STRN4 STT3A STUB1 STX4 STXBP3 SUB1 SUGT1 SUN1 SUN2 SUPT4H1 SUPT5H SURF6 SVEP1 SVIL SWAP70 SYMPK SYNCRIP SYNE1 SYNE3 SYNM SYNPO TAB1 TAF15 TAF9 TAGLN TAGLN2 TALDO1 TANC1 TANC2 TARBP1 TARDBP TARS1 TARS3 TBC1D15 TBC1D5 TBC1D8B TBCB TBCD TBCE TBL3 TCEA1 TCF25 TCIRG1 TCOF1 TCP1 TES TFAM TFCP2 TFPI TFPI2 TFRC TGFB1 TGFB1I1 TGFB2 TGFBI TGM2 THBS1 THBS2 THOC1 THOC2 THOC3 THOC5 THOC6 THRAP3 THSD4 THUMPD1 THYN1 TIA1 TIAL1 TIMM50 TIMM8A TIMP2 TIMP3 TINAGL1 TIPRL TJP1 TJP2 TK1 TKT TLN1 TLN2 TLR9 TMA16 TMED10 TMED4 TMED9 TMEM119 TMEM214 TMEM43 TMOD3 TMPO TNC TNFAIP6 TNFRSF11B TNPO1 TNPO2 TNPO3 TNS1 TNS2 TNS3 TNXB TOE1 TOM1 TOM1L2 TOMM20 TOMM34 TOMM70 TOP1 TOP2A TOP2B TOP3B TP53 TP53BP2 TP53RK TPD52L2 TPM1 TPM2 TPM3 TPM4 TPP2 TPPP3 TPR TPT1 TPX2 TRADD TRAF3IP3 TRAP1 TRAPPC3 TRAPPC5 TRIM25 TRIM26 TRIM3 TRIM47 TRIOBP TRIP10 TRIP12 TRIP13 TRIP6 TRMT1 TRMT112 TRMT2A TRNP1 TRPV2 TRRAP TSEN34 TSFM TSGA10 TSLIG3A TSLIG3B TSN TSPO TSPYL5 TSR1 TTC21A TTC3 TTC7A TTC9C TTI1 TTLL12 TTN TUBA1B TUBA1C TUBA4A TUBB2A TUBB3 TUBB4A TUBB4B TUBB6 TUBG2 TUBGCP2 TUBGCP3 TWF1 TXLNA TXN TXNDC17 TXNDC5 TXNL1 TXNRD1 TYMS U2AF1 U2AF2 U2SURP UACA UBA1 UBA5 UBA52 UBAP2 UBAP2L UBE2D3 UBE2I UBE2K UBE2L3 UBE2M UBE2N UBE2S UBE2V2 UBE3A UBL4A UBR4 UBTF UBXN1 UBXN6 UCHL3 UCHL5 UFD1 UFM1 UGDH UGGT1 UGP2 UHRF1 UMPS UNC45A UPF1 UPRT UQCRC1 UQCRC2 UQCRQ UROD USP14 USP15 USP24 USP39 USP5 USP6NL USP9X UTP11 UTP14A UTP15 UTP18 UTP20 UTP23 UTP3 UTP4 UTP6 UTRN UVRAG VAMP3 VAMP5 VAMP8 VAPA VAPB VASN VASP VAT1 VAV2 VBP1 VCAN VCL VCP VCPIP1 VDAC3 VILL VIM VPS13C VPS16 VPS18 VPS25 VPS26A VPS26B VPS26C VPS28 VPS29 VPS35 VPS36 VPS37B VPS37C VPS45 VPS4A VPS4B VPS51 VPS53 VRK1 VTA1 VWA5A WARS1 WASF2 WASHC1 WASHC5 WASL WDFY1 WDR1 WDR3 WDR43 WDR46 WDR72 WDR74 WDR75 WDR77 WDR82 WHR1 WNK1 XAB2 XPO1 XPO5 XPO7 XPOT XPR1 XRCC5 XRCC6 XRN1 XRN2 YARS1 YBX1 YBX3 YES1 YPEL5 YTHDF2 YTHDF3 YWHAB YWHAE YWHAG YWHAH YWHAQ YWHAZ ZC3H15 ZG16B ZNF207 ZNF22 ZNF326 ZNF593 ZNF598 ZNF622 ZNF706 ZNHIT6 ZW10 ZWILCH ZWINT ZYX
Column: NIHMS65191-supplement-Supplementary_Table_3.xlsx-Supplementary_Table_3-Unnamed_3
Caption: 2,412 proteins observed in at least one IAC proteome and was termed the “meta-adhesome” (**Supplementary Table 3**)

Genes (116): ABI1 ACTB ACTN1 ANKRD28 ARF1 ARHGEF2 ARHGEF7 ARPC2 ASAP1 BCAR1 CALR CAPN1 CAPN2 CAV1 CFL1 CORO1B CRK CRKL CSK CSRP1 CTTN DNM2 ENAH ENG EZR FBLIM1 FERMT2 FERMT3 FHL2 FLNA GIT1 GIT2 GRB2 HRAS HSPA2 HSPB1 ILK ITGA1 ITGA11 ITGA2 ITGA3 ITGA4 ITGA5 ITGA6 ITGA8 ITGAV ITGB1 ITGB3 ITGB5 KEAP1 KTN1 LASP1 LAYN LIMS1 LIMS2 LPP LRP1 MACF1 MAPK1 MARCKS MSN MYH9 NEXN NRP1 OSTF1 PABPC1 PALLD PARVA PARVB PFN1 PLAUR PLEC PPFIA1 PPP2CA PRKACA PRKCA PRNP PTK2 PTPN11 PTPN12 PTPN2 PTPRF PVR PXN RAC1 RACK1 RAVER1 RDX RHOA SDC2 SDC4 SDCBP SH3KBP1 SLC16A3 SLC3A2 SLC9A1 SORBS1 SORBS3 SRC STAT3 SVIL TES TGFB1I1 THY1 TLN1 TNS1 TNS2 TRIO TRIP6 TUBA1A TUBA1B TUBA4A VASP VCL VIM ZYX
Column: NIHMS65191-supplement-Supplementary_Table_9.xlsx-Supplementary_Table_9b-Supplementary_Table_9_Effects_of_myosin_II_inhibition_on_integrin_adhesion_complex_composition
Caption: the view that LIM-domain-containing proteins are recruited to more mature IACs under myosin-II-generated tension (**Supplementary Table 9**)

Genes (2030): AAMP AARS1 AATF ABCE1 ABCF1 ABCF2 ABCF3 ABCG2 ABI1 ABLIM1 ABT1 ACACA ACADVL ACAN ACAT1 ACAT2 ACIN1 ACLY ACO1 ACO2 ACOT7 ACP1 ACSL3 ACTB ACTBL2 ACTG1 ACTL6A ACTN1 ACTN4 ACTR1A ACTR2 ACTR3 ADAMTS1 ADAMTS4 ADAMTS5 ADAMTSL4 ADD1 ADD2 ADH5 ADM ADSL AEBP1 AFAP1 AFAP1L1 AFAP1L2 AFDN AGO2 AHCY AHNAK AHSA1 AIF1L AIFM1 AIMP1 AIMP2 AIP AK1 AK2 AKAP12 AKAP9 AKR1A1 AKR1B1 AKR1B10 AKT2 AKTIP ALDH1A3 ALDOA ALDOC ALKBH5 ALYREF AMPD2 AMY1A ANGPT1 ANK2 ANK3 ANKFY1 ANKHD1 ANKRD17 ANKS1A ANLN ANP32B ANP32E ANPEP ANXA1 ANXA11 ANXA2 ANXA5 ANXA6 ANXA7 ANXA8 AP1B1 AP1G1 AP1M1 AP1S1 AP1S2 AP2A1 AP2A2 AP2B1 AP2M1 AP2S1 AP3M1 AP3S2 APC APEH APEX1 API5 APOBEC3C APPL1 AQP1 ARAP1 ARCN1 ARF4 ARF6 ARFGAP3 ARFGEF1 ARFGEF2 ARGLU1 ARHGAP21 ARHGAP24 ARHGAP31 ARHGAP35 ARHGDIA ARHGEF1 ARHGEF11 ARHGEF2 ARHGEF6 ARHGEF7 ARL1 ARL15 ARL2 ARL8B ARMC1 ARPC1B ARPC2 ARPC3 ARPC4 ARPC5 ARPC5L ARPP19 ASAP2 ASB9 ASCC1 ASCC3 ASF1A ASF1B ASNS ASPSCR1 ATAD3A ATG101 ATG4B ATG7 ATIC ATP1A1 ATP1B1 ATP2A2 ATP2B1 ATP5F1A ATP5F1B ATP5F1C ATP6V0A1 ATP6V0D1 ATP6V1A ATP6V1C1 ATP6V1D ATP6V1E1 ATP6V1H ATR ATXN10 ATXN2 AUP1 AURKA AURKAIP1 BAG1 BAG2 BAG6 BAIAP2 BASP1 BAX BAZ1B BAZ2A BCAP31 BCAR1 BCAS2 BCL7C BCLAF1 BIRC6 BLVRA BMP1 BMP2K BOP1 BRCC3 BRIX1 BRK1 BSG BST2 BTF3L4 BUB3 BUD23 BUD31 BYSL BZW1 BZW2 C19orf53 C1QBP C3 C6 CAB39 CACYBP CAD CALD1 CALM1 CALR CALU CAMK2D CAMK2G CAMSAP2 CAND1 CAND2 CAP1 CAPN2 CAPN6 CAPZA1 CAPZA2 CAPZB CARM1 CAV1 CBFB CBL CBR1 CBR3 CBX1 CBX3 CBX5 CBX8 CCDC124 CCDC136 CCDC22 CCDC59 CCDC80 CCDC86 CCDC9 CCL20 CCN1 CCN2 CCNB1 CCNK CCT2 CCT4 CCT5 CCT6A CCT7 CCT8 CD2AP CD44 CD59 CDA CDC27 CDC37 CDC42BPA CDC42BPB CDC5L CDC73 CDH11 CDH2 CDH3 CDIPT CDK4 CDK7 CDKN2A CDKN2AIP CDON CDV3 CELF1 CELF2 CEP170 CEP350 CFDP1 CFL1 CFL2 CGGBP1 CGNL1 CHCHD3 CHD1 CHD3 CHERP CHM CHMP1A CHMP2A CHMP2B CHMP3 CHMP4B CHMP5 CHMP6 CHORDC1 CHTOP CIAO1 CIAO2B CIAPIN1 CIP2A CIRBP CKAP4 CKAP5 CLASP1 CLASP2 CLIC1 CLIC4 CLIC5 CLINT1 CLIP1 CLNS1A CLTA CLTB CLTC CMPK1 CMSS1 CNBP CNN1 CNN2 CNN3 CNNM4 CNOT1 CNOT11 CNOT12 CNOT2 CNOT7 CNOT8 CNOT9 CNP COL11A1 COL12A1 COL14A1 COL16A1 COL18A1 COL19A1 COL1A1 COL1A2 COL2A1 COL3A1 COL4A1 COL4A2 COL5A1 COL5A2 COL6A1 COL6A2 COL6A3 COL8A1 COLGALT1 COMMD7 COMT COPA COPB1 COPB2 COPE COPG1 COPS2 COPS3 COPS4 COPS5 COPS6 COPS7A COPS8 CORO1B CORO1C COX4I1 COX6C CPNE1 CPSF2 CPSF3 CPSF6 CPSF7 CRCP CRIP2 CRK CRKL CRNKL1 CRYAB CS CSDE1 CSE1L CSK CSNK1A1 CSNK1D CSNK1E CSNK2A1 CSNK2B CSPG4 CSRP1 CSRP2 CSTB CSTF2 CTH CTNNA1 CTNNB1 CTNNBL1 CTNND1 CTPS1 CTPS2 CTTN CTTNBP2NL CUL1 CUL4B CXCL10 CXCL12 CYFIP1 CYGB CYRIB DAB2 DAB2IP DAPK3 DARS1 DBN1 DBNL DBR1 DCAF7 DCPS DCTN1 DCTN2 DCTN3 DCTN4 DCUN1D1 DDAH1 DDX1 DDX17 DDX18 DDX21 DDX23 DDX27 DDX31 DDX39B DDX3X DDX41 DDX42 DDX47 DDX49 DDX5 DDX50 DDX55 DDX56 DDX6 DECR1 DENND2B DES DHX15 DHX16 DHX30 DHX36 DHX37 DHX38 DHX40 DHX9 DIAPH1 DIMT1 DIP2B DIS3 DKC1 DLAT DLD DLG1 DLG3 DLST DMD DNAAF5 DNAJA3 DNAJB1 DNAJB11 DNAJB4 DNAJB6 DNAJC13 DNAJC3 DNAJC7 DNAJC8 DNAJC9 DNM1L DNM2 DNMT1 DNPEP DOCK7 DPM1 DPY30 DPYSL2 DRG1 DST DSTN DTX3L DUSP3 DYNC1H1 DYNC1I2 DYNC1LI1 DYNC1LI2 DYNLL1 DYNLL2 DYNLT1 DYNLT3 DYRK1A EBNA1BP2 ECHS1 ECM1 ECPAS EDC4 EDF1 EEA1 EED EEF1A1 EEF1B2 EEF1D EEF1E1 EEF2 EFEMP2 EFHD2 EFR3A EFTUD2 EHBP1 EHD2 EHD4 EIF1 EIF1AX EIF2A EIF2B1 EIF2B5 EIF2S1 EIF2S2 EIF2S3 EIF3B EIF3F EIF3G EIF3H EIF3I EIF3J EIF3K EIF3M EIF4A1 EIF4B EIF4E EIF4ENIF1 EIF4G3 EIF4H EIF5 EIF5A EIF5B ELAVL1 ELN ELOB ELOC ELP1 ELP3 EMD EMG1 EMILIN1 EMILIN2 ENAH ENO1 ENO3 ENY2 EPB41 EPB41L1 EPB41L2 EPB41L3 EPHA3 EPN1 EPRS1 EPS15 EPS15L1 EPS8 ERBIN ERC1 ERH ERLIN1 ERLIN2 ERP44 ESD ESPL1 ESYT1 ETF1 EVL EWSR1 EXOC3 EXOC4 EXOC6B EZR FADD FAF1 FAF2 FAM32A FARP1 FARSA FARSB FASN FAU FBL FBLIM1 FBLN1 FBLN2 FBN1 FBN2 FBXL8 FDFT1 FDPS FEN1 FERMT2 FERMT3 FGB FGF2 FGG FHL1 FHL2 FHL3 FHOD1 FIBP FKBP10 FKBP15 FKBP1A FKBP2 FKBP3 FKBP4 FKBP9 FLII FLNA FLNB FLNC FLOT1 FLOT2 FLT1 FMNL2 FMNL3 FN1 FNTA FNTB FRG1 FRMD4A FSCN1 FTSJ3 FUBP1 FUBP3 FUS FXR2 G3BP1 G3BP2 GABPA GAK GAPVD1 GAR1 GART GAS2 GAS7 GATAD2A GATAD2B GBF1 GBP2 GCC2 GCLM GCN1 GDI1 GDI2 GEMIN2 GEMIN4 GEMIN5 GET4 GFPT1 GFUS GGA2 GID8 GIGYF2 GIT1 GIT2 GLIPR2 GLO1 GLOD4 GLRX GLRX3 GLS GLUD1 GLYR1 GNA11 GNA13 GNAI2 GNAI3 GNAO1 GNAQ GNB1 GNB4 GNL1 GNL2 GNL3 GNL3L GNPDA1 GNPNAT1 GOLGA4 GOLGB1 GOLPH3 GORASP2 GPD1L GPD2 GPHN GPI GPS1 GPX4 GRB10 GRB14 GRB2 GRN GRWD1 GSK3B GSN GSPT1 GSR GSS GSTK1 GSTM3 GSTO1 GSTP1 GTF2B GTF2I GTF2IRD1 GTPBP4 GTSE1 GULP1 H1-0 H1-1 H1-10 H1-2 H1-4 H1-5 H1-6 H2AC1 H2AC21 H2AX H2AZ2 H2BC11 H2BC12 H3-3A H3C2 HADHA HADHB HARS1 HAUS1 HBA1 HDAC1 HDAC7 HDGF HEATR1 HEATR3 HECTD1 HELLS HERC2 HGF HGH1 HGS HIP1 HIP1R HIVEP2 HK2 HLA-DRB1 HMGA1 HMGA2 HMGB1 HMGB2 HMGB3 HMGN2 HNRNPA0 HNRNPA1 HNRNPA2B1 HNRNPA3 HNRNPAB HNRNPC HNRNPD HNRNPDL HNRNPF HNRNPH1 HNRNPH2 HNRNPH3 HNRNPK HNRNPL HNRNPLL HNRNPM HNRNPR HNRNPU HNRNPUL2 HOOK3 HP1BP3 HPCAL1 HPRT1 HSD17B11 HSD17B4 HSPA14 HSPA1A HSPA1L HSPA2 HSPA4 HSPA4L HSPA5 HSPA8 HSPA9 HSPB1 HSPBP1 HSPG2 HSPH1 HTRA1 HUWE1 HYOU1 HYPK IARS1 IDH1 IDH3B IFRD1 IGF2 IGF2BP1 IGF2BP3 IGF2R IGFBP2 IGFBP3 IGFBP4 IGFBP5 IGFBP6 IGFBP7 IK IKBIP IKBKB IKBKG ILF2 ILF3 ILK IMMT IMP4 IMPDH1 IMPDH2 INA INPPL1 INTS10 IPO4 IPO5 IPO7 IPO8 IPO9 IQGAP1 IQGAP2 IQGAP3 IRF2BP2 IRF2BPL IRS1 IRS2 ISG20L2 IST1 ITCH ITGA2 ITGA3 ITGA4 ITGA5 ITGA6 ITGAV ITGB1 ITGB3 ITGB4 ITGB5 ITPR3 ITPRID2 ITSN1 ITSN2 IVNS1ABP JAK1 KANK1 KANK2 KARS1 KAT2B KATNB1 KCNAB2 KDELR2 KHDRBS1 KIAA1217 KIDINS220 KIF13B KIF14 KIF15 KIF16B KIF1C KIF22 KIF23 KIF2A KIF2C KIF3B KIF5C KIN KIRREL1 KLC1 KLC2 KLHDC4 KNTC1 KPNA1 KPNA2 KPNA3 KPNA4 KPNB1 KRAS KRR1 KRT1 KRT10 KRT18 KRT19 KRT2 KRT31 KRT5 KRT71 KRT81 KTN1 LAMA2 LAMA5 LAMB1 LAMB2 LAMC1 LAMP1 LAMTOR1 LAP3 LARP4 LARP4B LARP7 LARS1 LASP1 LBP LBR LCP1 LDHA LDHB LENG1 LGALS1 LGALS3 LGALS8 LIG1 LIMA1 LIMS1 LIMS2 LIN7C LLPH LMAN2 LMCD1 LMNA LMNB1 LMNB2 LMO7 LONP1 LONP2 LOX LOXL1 LOXL2 LOXL4 LPP LPXN LRPPRC LRRC1 LRRC15 LRRC47 LRRC59 LRRFIP1 LRRFIP2 LRWD1 LSM12 LSM14A LSM3 LSM4 LSM7 LTBP1 LUC7L LUC7L2 LUC7L3 LYAR LYN LZTFL1 MACF1 MACROH2A1 MACROH2A2 MAGEA4 MAGED2 MAGOH MAGOHB MAK16 MAN2C1 MAP1B MAP1S MAP2K2 MAP2K3 MAP2K4 MAP4 MAP4K4 MAP7D1 MAPK1 MAPRE1 MAPRE2 MARCKS MARCKSL1 MARK2 MAT2A MAT2B MATN2 MATR3 MBNL1 MBP MCM2 MCM3 MCM6 MDH1 MDH2 MDK MECP2 MED23 MEGF6 MELK METAP2 MICU2 MIF MKI67 MLST8 MME MMGT1 MMP1 MMP2 MMS19 MOB1B MOB4 MOCS3 MORF4L1 MORF4L2 MOV10 MPDZ MPG MPHOSPH10 MPP1 MPRIP MPZ MRGBP MRM3 MRPL11 MRPL15 MRPL20 MRPL39 MRPL49 MRPS11 MRPS15 MRPS16 MRPS21 MRPS23 MRPS28 MRPS34 MRTO4 MSH6 MSI2 MSN MT-CO2 MTA1 MTAP MTCL1 MTHFD1 MTMR6 MTPN MTREX MTX1 MTX2 MVB12A MVP MYADM MYBBP1A MYD88 MYEF2 MYH1 MYH10 MYH11 MYH14 MYH2 MYH9 MYL12A MYL12B MYL6 MYL6B MYL9 MYLK MYO1B MYO1C MYO1D MYO1E MYO5A MYO6 MYO9B MYOF NAA10 NAA15 NAA16 NAA38 NACA NAGK NAP1L1 NAP1L4 NAPA NAPG NAT10 NCAPD2 NCAPG NCAPH NCBP1 NCBP2 NCK1 NCK2 NCKAP1 NCKIPSD NCOA5 NDRG1 NDUFA9 NDUFB7 NDUFS3 NECAP2 NEFM NELFB NELFCD NF1 NFIC NFKB2 NHP2 NID1 NID2 NIFK NIN NIP7 NLE1 NME1 NMT1 NOB1 NOC2L NOC4L NOL12 NOL7 NOLC1 NONO NOP16 NOP2 NOP53 NOP56 NOP58 NPEPPS NPLOC4 NPM1 NQO1 NR2F2 NRAS NSF NSFL1C NSUN2 NT5C2 NT5E NTMT1 NTN4 NTPCR NUBP2 NUCLEOLIN NUDC NUDT16L1 NUDT21 NUDT3 NUDT5 NUFIP2 NUMA1 NUP133 NUP155 NUP160 NUP205 NUP210 NUP43 NUP50 NUP54 NUP85 NUP93 NXF1 NXF2 NXT1 OAT OGA OGDH OGT OLA1 ORC2 OSBPL9 OSGEP OSTF1 OTUB1 OTUD6B OTUD7B OXSR1 P3H1 P3H4 P4HA2 P4HB PA2G4 PABPC4 PABPN1 PACS1 PACSIN2 PAFAH1B1 PAFAH1B2 PAICS PAIP1 PAK1 PAK1IP1 PAK2 PAK4 PALLD PALM2AKAP2 PANK4 PARD3 PARG PARK7 PARP1 PARP2 PARP3 PARP9 PARVA PARVB PAWR PCBD1 PCBP2 PCID2 PCK2 PCLAF PCM1 PCMT1 PCNA PCNP PCNT PCOLCE PCYT1A PDAP1 PDCD10 PDCD11 PDCD5 PDCD6IP PDCL3 PDE12 PDE6D PDGFRB PDHB PDIA3 PDIA6 PDLIM1 PDLIM4 PDLIM5 PDLIM7 PDRG1 PDS5A PDS5B PDXDC1 PDXK PEA15 PEBP1 PELP1 PES1 PEX14 PFDN2 PFKL PFKM PFKP PGAM1 PGAM5 PGD PGK1 PGLS PGM2 PHB1 PHGDH PHLDA3 PHLDB1 PHLDB2 PI4KA PICALM PIK3C2A PIK3CA PIK3CB PIK3R2 PIK3R4 PIN1 PIP4K2C PITPNA PITPNB PKM PKN1 PKN2 PKP2 PKP4 PLA2G4A PLAC9 PLAT PLCG1 PLEC PLEKHA2 PLGRKT PLIN3 PLK1 PLOD1 PLOD2 PLOD3 PLP2 PLPP2 PLPP3 PLRG1 PLS3 PML PMVK PNKP PNN PNO1 POLD1 POLD2 POLDIP2 POLDIP3 POLR1C POLR1D POLR2A POLR2B POLR2C POLR2D POLR2G POLR2H POP1 POR PPA1 PPAN PPFIA1 PPFIBP1 PPIA PPIB PPID PPIH PPM1F PPME1 PPP1CA PPP1CB PPP1CC PPP1R12A PPP1R12C PPP1R18 PPP1R7 PPP1R9B PPP2CA PPP2CB PPP2R1A PPP2R1B PPP2R2A PPP2R5A PPP2R5C PPP2R5D PPP3CA PPP4C PPP5C PPP6C PRAG1 PRC1 PRDX1 PRDX3 PRDX4 PRDX5 PRDX6 PRELP PREX1 PRIM1 PRKAA1 PRKACB PRKAG1 PRKAR1A PRKAR2A PRKAR2B PRKCB PRKCD PRKCI PRKD3 PRMT1 PRMT3 PRMT5 PRNP PRPF19 PRPF3 PRPF31 PRPF4 PRPF40A PRPS2 PRRC2A PRRX1 PRSS23 PSAT1 PSIP1 PSMA2 PSMA4 PSMA5 PSMA6 PSMB1 PSMB2 PSMB3 PSMB4 PSMB5 PSMB7 PSMB9 PSMC1 PSMC3 PSMC4 PSMC5 PSMC6 PSMD1 PSMD10 PSMD11 PSMD12 PSMD13 PSMD14 PSMD2 PSMD3 PSMD4 PSMD5 PSMD6 PSMD7 PSMD8 PSMD9 PSME2 PSME3 PSMG1 PSMG2 PSPC1 PSPH PTBP1 PTBP3 PTGES3 PTK2 PTP4A1 PTP4A2 PTPA PTPN1 PTPN11 PTPN12 PTPN2 PTPN23 PTPN9 PTPRA PTPRK PTPRS PUF60 PUM1 PUM3 PURA PURB PUS7 PXK PXN PYCR3 PYGB PYM1 PZP QDPR QKI QPCTL RAB10 RAB11A RAB18 RAB1A RAB31 RAB32 RAB35 RAB3GAP1 RAB5A RAB5B RAB5C RAB7A RABEP1 RABEP2 RAC1 RACGAP1 RAD21 RAE1 RAI14 RALA RALY RANBP1 RANBP2 RANGAP1 RAP1A RAP1B RAP1GDS1 RAP2B RAPGEF1 RARS1 RASA1 RASA3 RASAL2 RAVER1 RBBP4 RBBP7 RBFOX1 RBM10 RBM14 RBM15 RBM17 RBM19 RBM25 RBM28 RBM3 RBM34 RBM39 RBM4 RBM42 RBM8A RBMX RBP1 RCC1 RCC2 RDX REEP6 RFC1 RGCC RHEB RHOA RHOC RHOG RIN1 RIOK2 RIOX1 RIPK3 RNF213 RNH1 RNMT ROCK1 ROCK2 RPA1 RPA2 RPAP3 RPF2 RPIA RPL10 RPL10A RPL12 RPL13A RPL14 RPL15 RPL17 RPL18 RPL19 RPL21 RPL22 RPL22L1 RPL23 RPL23A RPL24 RPL26 RPL27 RPL27A RPL28 RPL29 RPL31 RPL32 RPL35 RPL36 RPL37A RPL38 RPL4 RPL5 RPL6 RPL7 RPL7A RPL7L1 RPL8 RPL9 RPLP0 RPLP2 RPN1 RPRD1B RPS10 RPS11 RPS14 RPS15 RPS15A RPS16 RPS17 RPS23 RPS24 RPS25 RPS26 RPS27 RPS4X RPS6 RPS6KA3 RPS6KA4 RPS7 RPS8 RRAD RRAGA RRBP1 RRM1 RRM2 RRP12 RRP8 RRP9 RRS1 RSL1D1 RSU1 RTCA RTN4 RUVBL1 RUVBL2 S100A10 S100A11 S100A16 S100A9 SACS SAP18 SAP30BP SARM1 SARNP SART1 SBDS SCAF11 SCFD1 SCRIB SCUBE3 SDAD1 SDF2L1 SEC11A SEC22B SEC23A SEC23B SEC23IP SEC24A SEC24C SEC31A SEC61A1 SEC61B SEH1L SEMA3A SEMA3B SEMA3F SEPTIN11 SEPTIN5 SEPTIN6 SEPTIN7 SEPTIN8 SEPTIN9 SERBP1 SERPINE1 SERPINE2 SERPINF1 SERPINH1 SET SF1 SF3A2 SF3A3 SF3B1 SF3B5 SF3B6 SFN SFPQ SFXN3 SGCD SH2B1 SH3BP1 SH3GL1 SH3GLB1 SH3KBP1 SH3PXD2A SH3PXD2B SHCBP1 SHROOM2 SIPA1L2 SIRT2 SKIC2 SKIC8 SLAIN2 SLC25A11 SLC25A5 SLC25A6 SLC2A1 SLC3A2 SLTM SMAD2 SMAD3 SMARCA4 SMARCB1 SMARCC1 SMARCD2 SMC2 SMC3 SMC4 SMG1 SMNDC1 SMR3B SMS SMTN SMU1 SNAP23 SNAPIN SND1 SNF8 SNIP1 SNRNP40 SNRNP70 SNRPA SNRPB SNRPC SNRPD3 SNRPE SNRPN SNTB1 SNTB2 SNU13 SNW1 SNX1 SNX12 SNX17 SNX18 SNX27 SNX3 SNX5 SNX9 SOD1 SON SORBS1 SORBS2 SORBS3 SPAG9 SPC24 SPCS2 SPECC1L SPIN1 SPR SPRY4 SPTAN1 SPTBN1 SPTBN2 SQSTM1 SRC SRGAP2 SRI SRM SRP14 SRP54 SRP68 SRP72 SRPK1 SRPK2 SRRT SRSF1 SRSF10 SRSF3 SRSF9 SSB SSRP1 ST13 STAG1 STAG2 STAM2 STAT1 STAT3 STAT6 STIP1 STK24 STK3 STK38 STMN1 STOM STOML2 STON2 STRAP STRIP1 STRN STRN3 STRN4 STT3A STUB1 STX4 STXBP3 SUB1 SUGT1 SUN1 SUN2 SUPT4H1 SUPT5H SURF6 SVEP1 SVIL SWAP70 SYMPK SYNCRIP SYNE1 SYNM SYNPO TAB1 TAF15 TAF9 TAGLN TAGLN2 TALDO1 TANC1 TARDBP TARS1 TBC1D15 TBC1D5 TBCB TBCD TBCE TBL3 TCEA1 TCF25 TCOF1 TCP1 TES TFCP2 TFPI TFRC TGFB1 TGFB1I1 TGFB2 TGFBI TGM2 THBS1 THBS2 THOC1 THOC2 THOC3 THOC5 THOC6 THRAP3 TIA1 TIAL1 TIMM50 TIMP2 TIMP3 TINAGL1 TIPRL TJP1 TJP2 TK1 TKT TLN1 TLR9 TMA16 TMED10 TMED4 TMED9 TMEM43 TMOD3 TMPO TNC TNFAIP6 TNFRSF11B TNPO1 TNPO2 TNPO3 TNS1 TNS2 TNS3 TOE1 TOM1 TOM1L2 TOMM20 TOMM34 TOMM70 TOP1 TOP2A TOP2B TOP3B TP53 TP53BP2 TP53RK TPM1 TPM2 TPM3 TPM4 TPR TPT1 TPX2 TRADD TRAF3IP3 TRAP1 TRAPPC3 TRIM25 TRIM26 TRIM3 TRIOBP TRIP10 TRIP12 TRIP13 TRIP6 TRMT1 TRMT112 TRMT2A TRRAP TSFM TSLIG3A TSLIG3B TSN TSR1 TTC3 TTI1 TTN TUBA1B TUBA1C TUBA4A TUBB2A TUBB3 TUBB4A TUBB4B TUBB6 TUBG2 TUBGCP2 TUBGCP3 TXLNA TXN TXNDC17 TXNDC5 TXNL1 TXNRD1 U2AF1 U2AF2 U2SURP UBA1 UBA5 UBA52 UBAP2 UBAP2L UBE2D3 UBE2I UBE2K UBE2L3 UBE2M UBE2N UBE2S UBE2V2 UBE3A UBL4A UBR4 UBTF UBXN1 UBXN6 UCHL3 UCHL5 UFD1 UFM1 UGDH UGGT1 UGP2 UHRF1 UMPS UNC45A UPF1 UQCRC1 UQCRC2 UROD USP14 USP15 USP24 USP39 USP6NL USP9X UTP14A UTP18 UTP20 UTP4 UTRN UVRAG VAMP3 VAMP8 VAPA VAPB VASN VASP VAT1 VAV2 VBP1 VCAN VCL VCP VCPIP1 VDAC3 VIM VPS16 VPS18 VPS25 VPS26A VPS26B VPS28 VPS29 VPS35 VPS36 VPS37B VPS37C VPS45 VPS4A VPS4B VPS51 VRK1 VTA1 WARS1 WASF2 WASHC1 WASHC5 WASL WDR1 WDR74 WDR77 WDR82 WHR1 WNK1 XAB2 XPO1 XPO5 XPO7 XPOT XPR1 XRCC5 XRCC6 XRN1 XRN2 YARS1 YBX1 YBX3 YES1 YPEL5 YTHDF2 YWHAB YWHAE YWHAG YWHAH YWHAQ YWHAZ ZC3H15 ZNF207 ZNF326 ZNF593 ZNF598 ZNF622 ZNHIT6 ZW10 ZWILCH ZWINT ZYX
Column: NIHMS65191-supplement-Supplementary_Table_15.xlsx-a_Fig_1f-Supplementary_Table_15_Statistics_source_data; NIHMS65191-supplement-Supplementary_Table_15.xlsx-b_Supplementary_Fig_2b-Supplementary_Table_15_Statistics_source_data
Caption: **P < 0.01, ****P < 0.0001; Kruskal–Wallis test with Dunn’s post hoc correction (see **Supplementary Table 15**)

Paper: PMC4663675 (part 2 of 4)
